Gene lists read by software from the paper's tables and supplementary files (Rummagene). Names were converted to human gene symbols, whatever the organism studied; row order is not kept.

Genes (35): CD33, KIR2DS4, CD163, PTGS2, KIR3DL3, KIR2DL4, ICAM1, CD79A, TEK, CD68, CCR7, ITGAM, KIR3DL2, KIR3DL1, CD3E, CD1C, NOS2, ITGAX, FCGR1A, P2RY12, CD8B, CSF1R, VSIG4, HLA-DPA1, NRP1, KIR2DL3, ITGA4, TMEM119, HLA-DRA, IL10, MS4A4A, CD14, THBD, CD2, HLA-DQB1
Column: 12967_2022_Article_3536.nxml--Immune_cell
Caption: To better understand the interaction between PROS**1**  Correlation analysis between PROS1 and gene markers of immune cells in TIMER and GEPIAR valueB cellCD79AT cellCD3ECD2CD8 + T cellCD8BCD4 + T cellMonocyteCSF1RTAM (general)CD68IL10M1PTGS2NOS2M2VSIG4MS4A4ANeutrophilsITGAMCCR7Natural killer cellKIR2DL3KIR2DL4KIR3DL1KIR3DL2KIR3DL3KIR2DS4Dendritic cellHLA-DQB1HLA-DRAHLA-DPA1CD1CNRP1ITGAXMicrogliaP2RY12FCGR1ATMEM119CD33Monocyte-derived MacrophagesCD163CD14TEKTHBDICAM1ITGA4

Paper: PMC9310492
